Paper: PMC13547711
Source: Rummagene, which extracts columns of genes from supplementary tables. Genes are given as human symbols even where the study used another organism, and not in the table's order.

Column: ADVS-9999-e20408-s001.docx-0-Target; ADVS-13-e20408-s001.docx-0-Target
Genes (14): RPL22, HPRT1, SERPINA3, C1QA, IL6, C3, AIF1, GAPDH, TNF, CCL2, CCL22, GFAP, TUBB3, AMIGO2
